Paper: PMC11264255
Source: Rummagene, which extracts columns of genes from supplementary tables. Genes are given as human symbols even where the study used another organism, and not in the table's order.

Column: CAM4-13-e70027.nxml-TABLE_2-Mutant_gene
Genes (14): MTOR, TET2, KMT2D, ATM, IDH2, TP53, DNMT3A, KRAS, NOTCH1, FAS, CD28, STAT3, RHOA, FAT1
